Paper: PMC6938308
Source: Rummagene, which extracts columns of genes from supplementary tables. Genes are given as human symbols even where the study used another organism, and not in the table's order.

Column: pone.0226852.s001.docx-0-Gene
Caption: independent validation by ddPCR. The MIP sequences used in this study are listed in **S1 Table**  Probe sequences used for gene analysis during molecular inversion probe sequencing.*poorly performing smMIP.(DOCX)  Click here for additional data file
Genes (5): BRAF, HRAS, KRAS, MAP2K1, NRAS
